Paper: PMC8892793
Source: Rummagene, which extracts columns of genes from supplementary tables. Genes are given as human symbols even where the study used another organism, and not in the table's order.

Column: 12885_2022_9230_MOESM2_ESM.xlsx-Sheet1-Unnamed_1
Caption: related to natural killer cell was collected from MSigDB. After removing the replication genes, **2**  Additional file 2 : Supplement Table 2. NK Cell Related Molecular Signatures in Database
Genes (8): AP1G1, HLA-A, CLEC2D, CCL2, AP3B1, CD160, AXL, ELF4

Column: 12885_2022_9230_MOESM2_ESM.xlsx-Sheet1-Unnamed_2
Caption: related to natural killer cell was collected from MSigDB. After removing the replication genes, **2**  Additional file 2 : Supplement Table 2. NK Cell Related Molecular Signatures in Database
Genes (12): CD70, FLT3LG, AXL, CD244, CORO1A, IKBKG, GAS6, CCL3, HLA-B, HLA-E, CD226, ARRB2

Column: 12885_2022_9230_MOESM2_ESM.xlsx-Sheet1-Unnamed_3
Caption: related to natural killer cell was collected from MSigDB. After removing the replication genes, **2**  Additional file 2 : Supplement Table 2. NK Cell Related Molecular Signatures in Database
Genes (13): MICA, IL2RG, IL15, BAG6, CORO1A, BLOC1S3, HLA-F, CEACAM1, HLA-E, CADM1, DNMT3B, CD96, CCL4

Column: 12885_2022_9230_MOESM2_ESM.xlsx-Sheet1-Unnamed_4
Caption: related to natural killer cell was collected from MSigDB. After removing the replication genes, **2**  Additional file 2 : Supplement Table 2. NK Cell Related Molecular Signatures in Database
Genes (15): BLOC1S3, CRTAM, GATA2, HLA-G, IL12B, HLA-F, IL2RG, CCL5, MICB, CLNK, CD160, KLRC2, NLRC4, KAT7, PGLYRP2

Column: 12885_2022_9230_MOESM2_ESM.xlsx-Sheet1-Unnamed_5
Caption: related to natural killer cell was collected from MSigDB. After removing the replication genes, **2**  Additional file 2 : Supplement Table 2. NK Cell Related Molecular Signatures in Database
Genes (16): CASP8, SERPINB4, DCAF15, IL2RG, KNSTRN, CCL7, HAVCR2, RAET1E, KLRF2, IFNA1, CD226, HLA-E, PGLYRP3, PRF1, IL15, MERTK

Column: 12885_2022_9230_MOESM2_ESM.xlsx-Sheet1-Unnamed_6
Caption: related to natural killer cell was collected from MSigDB. After removing the replication genes, **2**  Additional file 2 : Supplement Table 2. NK Cell Related Molecular Signatures in Database
Genes (16): PRDM1, CD96, NLRC4, RAET1G, IL12A, LAMP1, JAK3, IFNA10, SERPINB9, HLA-F, FGR, CD2, PGLYRP2, IL18, CXCL14, PRKCD

Column: 12885_2022_9230_MOESM2_ESM.xlsx-Sheet1-Unnamed_7
Caption: related to natural killer cell was collected from MSigDB. After removing the replication genes, **2**  Additional file 2 : Supplement Table 2. NK Cell Related Molecular Signatures in Database
Genes (15): IFNA13, IL23A, PGM3, STAT5B, KLRC4-KLRK1, ULBP1, RAB27A, HLA-G, FLT3LG, SH2D1A, CD244, IL12B, PGLYRP3, KNSTRN, CEACAM1

Column: 12885_2022_9230_MOESM2_ESM.xlsx-Sheet1-Unnamed_8
Caption: related to natural killer cell was collected from MSigDB. After removing the replication genes, **2**  Additional file 2 : Supplement Table 2. NK Cell Related Molecular Signatures in Database
Genes (15): IL23R, CEBPG, UNC13D, STXBP2, KIR2DL4, IFNA14, TOX, PIK3CD, LYST, CLNK, CLEC12B, ULBP2, NECTIN2, KLRK1, GAS6

Column: 12885_2022_9230_MOESM2_ESM.xlsx-Sheet1-Unnamed_9
Caption: related to natural killer cell was collected from MSigDB. After removing the replication genes, **2**  Additional file 2 : Supplement Table 2. NK Cell Related Molecular Signatures in Database
Genes (16): PIK3CD, ULBP3, LEP, CORO1A, RAET1G, VAMP7, CLEC12B, ZBTB1, HAVCR2, PVR, UNC13D, CLNK, IFNA16, PRDM1, NLRC4, XCL1

Column: 12885_2022_9230_MOESM2_ESM.xlsx-Sheet1-Unnamed_10
Caption: related to natural killer cell was collected from MSigDB. After removing the replication genes, **2**  Additional file 2 : Supplement Table 2. NK Cell Related Molecular Signatures in Database
Genes (11): PGM3, HLA-E, DCAF15, CRK, PTPRC, IFNA17, ZNF683, WIPF1, PIK3CG, CLEC2A, PTPN22

Column: 12885_2022_9230_MOESM2_ESM.xlsx-Sheet1-Unnamed_11
Caption: related to natural killer cell was collected from MSigDB. After removing the replication genes, **2**  Additional file 2 : Supplement Table 2. NK Cell Related Molecular Signatures in Database
Genes (10): PIK3CD, IFNA2, STAT5B, RABL3, CRTAM, XIAP, HLA-F, ELF4, XCL1, CLNK

Column: 12885_2022_9230_MOESM2_ESM.xlsx-Sheet1-Unnamed_12
Caption: related to natural killer cell was collected from MSigDB. After removing the replication genes, **2**  Additional file 2 : Supplement Table 2. NK Cell Related Molecular Signatures in Database
Genes (7): IFNA21, RAG1, FGR, SP3, CORO1A, IL12A, HAVCR2

Column: 12885_2022_9230_MOESM2_ESM.xlsx-Sheet1-Unnamed_13
Caption: related to natural killer cell was collected from MSigDB. After removing the replication genes, **2**  Additional file 2 : Supplement Table 2. NK Cell Related Molecular Signatures in Database
Genes (7): STAT5B, IL12B, IFNA4, CRK, RAG2, HLA-A, FLT3LG

Column: 12885_2022_9230_MOESM2_ESM.xlsx-Sheet1-Unnamed_14
Caption: related to natural killer cell was collected from MSigDB. After removing the replication genes, **2**  Additional file 2 : Supplement Table 2. NK Cell Related Molecular Signatures in Database
Genes (7): GAS6, HLA-B, IL15, SP110, CRTAM, IFNA5, TOX

Column: 12885_2022_9230_MOESM2_ESM.xlsx-Sheet1-Unnamed_15
Caption: related to natural killer cell was collected from MSigDB. After removing the replication genes, **2**  Additional file 2 : Supplement Table 2. NK Cell Related Molecular Signatures in Database
Genes (6): TUSC2, HLA-E, GZMB, IFNA6, IL18, HAVCR2

Column: 12885_2022_9230_MOESM2_ESM.xlsx-Sheet1-Unnamed_16
Caption: related to natural killer cell was collected from MSigDB. After removing the replication genes, **2**  Additional file 2 : Supplement Table 2. NK Cell Related Molecular Signatures in Database
Genes (6): TYRO3, IFNA7, HLA-E, HAVCR2, IL23A, HLA-F

Column: 12885_2022_9230_MOESM2_ESM.xlsx-Sheet1-Unnamed_17
Caption: related to natural killer cell was collected from MSigDB. After removing the replication genes, **2**  Additional file 2 : Supplement Table 2. NK Cell Related Molecular Signatures in Database
Genes (6): IL23R, HLA-F, HLA-A, IFNA8, HLA-G, ZBTB1

Column: 12885_2022_9230_MOESM2_ESM.xlsx-Sheet1-Unnamed_18
Caption: related to natural killer cell was collected from MSigDB. After removing the replication genes, **2**  Additional file 2 : Supplement Table 2. NK Cell Related Molecular Signatures in Database
Genes (6): ZNF683, IFNB1, IL12A, HLA-B, KLRC2, IFNA1

Column: 12885_2022_9230_MOESM2_ESM.xlsx-Sheet1-Unnamed_19
Caption: related to natural killer cell was collected from MSigDB. After removing the replication genes, **2**  Additional file 2 : Supplement Table 2. NK Cell Related Molecular Signatures in Database
Genes (5): LAMP1, IL12B, IFNA10, HLA-E, IFNE

Column: 12885_2022_9230_MOESM2_ESM.xlsx-Sheet1-Unnamed_20
Caption: related to natural killer cell was collected from MSigDB. After removing the replication genes, **2**  Additional file 2 : Supplement Table 2. NK Cell Related Molecular Signatures in Database
Genes (5): LEP, IFNK, HLA-F, IL18RAP, IFNA13

Column: 12885_2022_9230_MOESM2_ESM.xlsx-Sheet1-Unnamed_21
Caption: related to natural killer cell was collected from MSigDB. After removing the replication genes, **2**  Additional file 2 : Supplement Table 2. NK Cell Related Molecular Signatures in Database
Genes (5): MICA, HLA-G, IFNW1, IFNA14, IL21

Column: 12885_2022_9230_MOESM2_ESM.xlsx-Sheet1-Unnamed_22
Caption: related to natural killer cell was collected from MSigDB. After removing the replication genes, **2**  Additional file 2 : Supplement Table 2. NK Cell Related Molecular Signatures in Database
Genes (5): PGLYRP2, IFNA16, KIR2DL4, IL12B, IL12A

Column: 12885_2022_9230_MOESM2_ESM.xlsx-Sheet1-Unnamed_23
Caption: related to natural killer cell was collected from MSigDB. After removing the replication genes, **2**  Additional file 2 : Supplement Table 2. NK Cell Related Molecular Signatures in Database
Genes (5): KLRC1, PGLYRP3, IL12B, KLRC2, IFNA17

Column: 12885_2022_9230_MOESM2_ESM.xlsx-Sheet1-Unnamed_24
Caption: related to natural killer cell was collected from MSigDB. After removing the replication genes, **2**  Additional file 2 : Supplement Table 2. NK Cell Related Molecular Signatures in Database
Genes (5): KLRF2, IFNA2, PIBF1, IL18, KLRC2

Column: 12885_2022_9230_MOESM2_ESM.xlsx-Sheet1-Unnamed_25
Caption: related to natural killer cell was collected from MSigDB. After removing the replication genes, **2**  Additional file 2 : Supplement Table 2. NK Cell Related Molecular Signatures in Database
Genes (5): PRDM1, LAMP1, KLRC4-KLRK1, IFNA21, IL18RAP

Column: 12885_2022_9230_MOESM2_ESM.xlsx-Sheet1-Unnamed_26
Caption: related to natural killer cell was collected from MSigDB. After removing the replication genes, **2**  Additional file 2 : Supplement Table 2. NK Cell Related Molecular Signatures in Database
Genes (5): IL21, KLRD1, PTPN22, PGLYRP2, IFNA4

Column: 12885_2022_9230_MOESM2_ESM.xlsx-Sheet1-Unnamed_27
Caption: related to natural killer cell was collected from MSigDB. After removing the replication genes, **2**  Additional file 2 : Supplement Table 2. NK Cell Related Molecular Signatures in Database
Genes (5): RHBDD3, PGLYRP3, IFNA5, KLRK1, KIR2DL4

Column: 12885_2022_9230_MOESM2_ESM.xlsx-Sheet1-Unnamed_28
Caption: related to natural killer cell was collected from MSigDB. After removing the replication genes, **2**  Additional file 2 : Supplement Table 2. NK Cell Related Molecular Signatures in Database
Genes (5): LAG3, KIR3DL1, RAB27A, STAT5B, IFNA6

Column: 12885_2022_9230_MOESM2_ESM.xlsx-Sheet1-Unnamed_29
Caption: related to natural killer cell was collected from MSigDB. After removing the replication genes, **2**  Additional file 2 : Supplement Table 2. NK Cell Related Molecular Signatures in Database
Genes (5): IFNA7, LAMP1, TICAM1, KLRC1, UNC13D

Column: 12885_2022_9230_MOESM2_ESM.xlsx-Sheet1-Unnamed_30
Caption: related to natural killer cell was collected from MSigDB. After removing the replication genes, **2**  Additional file 2 : Supplement Table 2. NK Cell Related Molecular Signatures in Database
Genes (5): TOX, LEP, IFNA8, KLRC2, VAMP7

Column: 12885_2022_9230_MOESM2_ESM.xlsx-Sheet1-Unnamed_31
Caption: related to natural killer cell was collected from MSigDB. After removing the replication genes, **2**  Additional file 2 : Supplement Table 2. NK Cell Related Molecular Signatures in Database
Genes (5): KLRC4-KLRK1, TYROBP, ZNF683, IFNB1, LGALS9

Column: 12885_2022_9230_MOESM1_ESM.xls-Supplement_Table_1_NK-IMMPORT-Supplement_Table_1_NK_Cell_related_Genes_from_IMMPORT
Caption: examined the RNA-seq data of glioma patients from CGGA and TCGA datasets. We found **1**  Additional file 1 : Supplement Table 1. NK Cell related Genes from IMMPORT
Genes (134): KIR2DS5, KIR2DL3, CD48, ULBP3, PIK3CA, FAS, MAPK3, LCK, IFNGR1, CHP2, KLRK1, ITGAL, SH2D1B, PLCG2, RAC2, IFNA13, SH2D1A, PPP3CC, KIR2DS4, PIK3CG, IFNA5, KIR2DS1, SOS2, TNFSF10, PPP3R2, IFNA8, PRKCA, NFATC4, FCER1G, MAP2K2, PRKCG, ZAP70, CD244, TNFRSF10A, HLA-G, KIR2DL4, GRB2, LAT, IFNA2, FCGR3A, TNFRSF10D, NCR3, GZMB, PIK3R2, IFNAR2, TYROBP, KIR3DL1, SYK, PTK2B, TNFRSF10B, MAP2K1, PPP3R1, MAPK1, TNFRSF10C, ICAM1, IFNA10, HLA-A, CHP1, IFNA6, IFNA14, PPP3CA, IFNG, CD247, HRAS, IFNA7, NFATC3, IFNGR2, NRAS, IFNA17, VAV3, IFNA16, PLCG1, KIR2DL1, PIK3R1, FASLG, SHC1, IFNA21, SHC3, ULBP1, KIR2DS3, IFNAR1, PTPN6, IFNB1, KLRC2, NFAT5, KIR3DL2, HLA-E, RAC3, ITGB2, NCR1, CASP3, IFNA4, PTPN11, HLA-C, PIK3R5, MICA, NFATC2, VAV1, PRKCB, RAC1, RAF1, KLRC1, KIR2DL5A, MICB, HCST, ARAF, PPP3CB, ICAM2, CSF2, PIK3CB, BRAF, VAV2, KLRC3, LCP2, SHC2, KIR2DL2, TNF, NCR2, BID, SHC4, PRF1, PAK1, ULBP2, PIK3R3, FYN, SH3BP2, HLA-B, SOS1, IFNA1, NFATC1, PIK3CD, KLRD1, FCGR3B, KRAS
